Gene lists read by software from the paper's tables and supplementary files (Rummagene). Names were converted to human gene symbols, whatever the organism studied; row order is not kept.

Genes (100): NR3C2, CKS1B, PPAT, SLK, ASAP2, DOCK2, GPD1L, GTSE1, PLK1, NUP37, ABLIM3, NCF4, MTHFD1, BLM, ADCY9, STIP1, ADIPOR2, PTTG1, BUB1, COL4A5, AURKA, F12, PTPN6, FZD4, GSTM5, IL10RA, HGF, LEF1, VCL, BDNF, TUBB6, SEMA3A, TLR7, PRKCH, HPGDS, COL4A6, HCLS1, HMMR, PPARG, CSF2RB, KAT2B, IL6R, ATP6V1B2, ATP1A2, DPYSL2, PPP2R5A, GRIA1, FUT1, MAD2L1, ACSL4, LCP2, P4HA2, POLD2, ADRB2, C6, BTK, F2RL1, VEGFC, CX3CR1, ARHGEF4, HK3, TACC3, CDC25A, IL20RA, CSGALNACT1, YKT6, MCM6, ARHGEF6, ARRB2, ALG3, WDR3, TTK, BUB1B, UBE2S, HYAL1, CD4, AOC3, ALG8, VPS37B, BIRC5, PSMD12, CDKN1C, TYMS, CD33, FMO3, CDC45, P2RY14, DAPK2, HCK, VIPR1, OAS3, FGF2, FGR, CHPT1, MCM4, P2RY13, GALNT3, HACD1, ELOVL6, SGCG
Column: ol-17-06-5608.nxml--Gene_name
Caption: prognosis. The names, P′-value and P-value of the 100 common genes are presented in **Table III**  Common crucial genes significantly differentially expressed in the meta-analysis and in The Cancer Genome Atlas databaseARRB2IL6RHPGDSNR3C2ALG8ACSL4BDNFADRB2FGF2MCM6NCF4AURKAIL20RATACC3COL4A6KAT2BSEMA3ASGCGELOVL6ABLIM3GALNT3HK3PSMD12FMO3LCP2HYAL1PPARGBUB1BUB1BF12COL4A5MAD2L1TYMSCSGALNACT1IL10RACDC25ACKS1BP2RY13CDKN1CYKT6FGRBTKGTSE1TLR7PRKCHCHPT1LEF1P4HA2PPATVIPR1SLKHCKGPD1LARHGEF4GSTM5CD4AOC3FUT1VCLTTKBIRC5ASAP2VPS37BCDC45CX3CR1DOCK2OAS3UBE2SALG3ADCY9F2RL1POLD2PTTG1STIP1FZD4DPYSL2BLMATP6V1B2ARHGEF6CSF2RBNUP37MTHFD1P2RY14MCM4WDR3CD33VEGFCATP1A2HMMRC6PPP2R5AGRIA1HACD1PTPN6HGFPLK1DAPK2TUBB6ADIPOR2HCLS1

Paper: PMC6507356
